Paper: PMC11753107
Gene lists read by software from the paper's tables and supplementary files (Rummagene). Names were converted to human gene symbols, whatever the organism studied; row order is not kept.

Column: 12864_2025_Article_11207.nxml-Table_1-Gene_name
Genes (7): CEP164, NDC1, TRIM67, KCNT1, RNF217, COMMD4, EBF4
